Source: Rummagene, which extracts columns of genes from supplementary tables. Genes are given as human symbols even where the study used another organism, and not in the table's order.

Genes (8): PPIB, ERP29, CCT7, HERPUD1, FKBP5, STIP1, CLPP, HACD3
Column: dddt-9-937.pdf-18-Unnamed_0

Genes (7): GCLC, CBR1, SLC35A2, FMO1, EPHX1, AKR7A2, GCLM
Column: dddt-9-937.pdf-18-Unnamed_1

Genes (10): FTL, GSR, HMOX1, SOD1, TXNRD1, CAT, FTH1, PRDX1, TXN, GPX2
Column: dddt-9-937.pdf-18-Unnamed_6

Paper: PMC4338781
